Source: Rummagene, which extracts columns of genes from supplementary tables. Genes are given as human symbols even where the study used another organism, and not in the table's order.

Genes (8): ATP5PF F10 F2 F3 F5 F7 F8 F9
Column: PMIC-16-80-s003.xlsx-A-Fraction; PMIC-16-80-s002.xlsx-A48-Fraction
Caption: Supporting Information  Click here for additional data file

Genes (27): AKAP3 APOBR BCAS1 C2CD2L CMA1 COL16A1 DMPK DNAH5 FAM81A FNDC7 GAP43 INA IRGC MBOAT1 MRFAP1 MYLK2 NACAD ODF2 PAGE4 PAMR1 POF1B PRSS21 RASSF6 RNASEH2A RNASEH2C TEAD4 TRIM29
Column: PMIC-16-80-s003.xlsx-B-G-C
Caption: Supporting Information  Click here for additional data file

Genes (58): ACOXL BCL2L1 CDC25A CFAP70 CLCN5 CNTLN CPLX4 CRIM1 DBH DHRS12 DMRT3 DOCK10 EFNB3 FARSB GDPD2 IVNS1ABP JADE3 JCHAIN KIF1A KLHL42 ME3 MEPE MRPL44 MRPL58 NFKBIZ NIPAL4 NUDT1 OTUB2 PABIR2 PIM2 PLA2G2D PLRG1 PNPLA4 POU2F3 PPP1R37 PPP1R7 PRMT9 R3HDM2 RAX2 SCN11A SLC22A11 SLC30A5 SMG6 STAB1 STT3B TRAF3IP2 TRIM45 TRPC3 TTC1 TTC32 TYR UCMA VPS33B VPS37B XYLB ZMAT2 ZNF697 ZNF821
Column: PMIC-16-80-s003.xlsx-B-G-G
Caption: Supporting Information  Click here for additional data file

Genes (10): ATP5PF F10 F11 F12 F2 F3 F5 F7 F8 F9
Column: PMIC-16-80-s002.xlsx-whole_ureter-Fraction; PMIC-16-80-s002.xlsx-C207-Fraction; PMIC-16-80-s002.xlsx-D1418-Fraction; PMIC-16-80-s002.xlsx-H266-Fraction
Caption: Supporting Information  Click here for additional data file

Genes (45): AKAP3 APOBR ARPC4-TTLL3 BCAS1 C2CD2L CMA1 COL16A1 DHRS2 DMPK DNAH5 FAM81A FBXO30 FBXO41 FMOD FNDC7 GAP43 HBA2 IER5L INA IRGC MBOAT1 MRFAP1 MYLK2 NACA NACAD NKX2-6 ODF2 PAGE4 PAMR1 PCP4L1 POF1B POP1 PRSS21 RASSF6 RNASEH2A RNASEH2C SKAP2 SULT1A3 TCEAL4 TEAD4 TPD52 TRIM29 TRMT61A UPF2 USP17L1
Column: PMIC-16-80-s002.xlsx-A48-gn
Caption: Supporting Information  Click here for additional data file

Genes (207): AASDHPPT ABI1 ACAT1 ACOT7 ACTN1 ACTR1A AHNAK AK1 ANXA6 ARFIP1 ARHGAP1 ARL3 ARL8A ARL8B ARPC1A ARPC5 ARPC5L ATIC ATP5F1A ATP5F1B ATP6V1A ATP6V1B2 ATP6V1F BASP1 BLVRA CACNA2D1 CALR CAMP CAND1 CAPN2 CAPZB CCT2 CCT3 CCT5 CCT6A CCT8 CHCHD3 CKAP4 CLIC6 CLTC COBLL1 COMT COPS8 CPNE3 CRK CROCC CSE1L CSK CSRP1 DBNL DCTN2 DCXR DDX19B DDX3X DDX5 DNAJA2 DNM2 DSP DSTN DYNC1H1 EEA1 EEF2 EHD1 EHD2 EHD4 EPPK1 EVPL FASN FBL FGG FKBP4 FUS G6PD GALK1 GATD1 GCA GET3 GFUS GIPC1 GRB2 GSR GSS GSTM2 GSTO1 H2AC21 HDHD2 HGS HINT1 HNMT HNRNPL HSPD1 HUWE1 IQGAP1 IQGAP2 ITGA1 ITGA3 ITGAV ITGB1 KPNB1 LAP3 LTA4H LYPLA2 MARCKS MDH2 MFGE8 MINK1 MTAP MTHFD1 MVP MYH13 MYH14 MYH9 MYO1C NAGK NAPA NAPG NAPRT NARS1 NDRG1 NEBL NHERF1 NHERF2 NIT2 NONO NPM1 NT5E OTUB1 P4HB PACSIN2 PACSIN3 PAFAH1B1 PCBP1 PDCD10 PDXK PEF1 PFKL PGM1 PHGDH PLCD1 PPL PPP1R7 PRKAR2A PRKCD PSMA3 PSMA4 PSMB3 PSMC5 PSMC6 PSME2 PTBP1 RAB21 RACK1 RAN RAP2C RARS1 RBM3 RPS18 RRAS S100A10 S100A16 S100A4 S100A6 S100P SH3BGRL SLC25A1 SLC25A3 SLC4A1 SLK SNAP23 SNCG SNRPD1 SNX12 SNX3 SNX9 SPAG9 SPR SPTBN1 SQSTM1 ST13 STAMBP STK24 STXBP2 SUCLA2 TAOK1 TAX1BP3 TCP1 TGM2 TKT TLN1 TOLLIP TOM1 TOM1L2 TSPO TUBB2A UACA UBA1 UFC1 UGP2 VAMP3 VASP VCL VCP VDAC1 VDAC3 WDR1 YWHAH YWHAQ
Column: PMIC-16-80-s002.xlsx-C207-gn
Caption: Supporting Information  Click here for additional data file

Genes (1401): AAGAB AAMDC AAMP AARS1 AARSD1 ABCF1 ABHD10 ABHD11 ABI3BP ACAA1 ACAA2 ACADM ACADS ACADSB ACADVL ACAT2 ACIN1 ACO1 ACO2 ACOT1 ACOT13 ACOT2 ACOT9 ACSL1 ACTA2 ACTC1 ACTL6A ACTN2 ACTN3 ACTN4 ACTR1B ADAR ADD1 ADD3 ADH1B ADH1C ADH7 ADIRF ADISSP ADK ADPRH ADPRS ADRM1 ADSS2 AEBP1 AFG2A AFG3L2 AFMID AGL AGR2 AHCYL1 AHCYL2 AHNAK2 AIFM1 AIMP1 AIP AK2 AK4 AKAP12 AKAP13 AKAP17A AKR1B15 AKR1C2 AKT1S1 ALDH18A1 ALDH1A2 ALDH1A3 ALDH1B1 ALDH4A1 ALDH5A1 ALDH6A1 ALDH7A1 ALOX15 ALYREF ANK1 ANK2 ANKRD12 ANKRD17 ANP32A ANP32B ANP32E AOC3 AP2B1 AP3B1 APEX1 APIP APMAP APOB APOC1 APOC2 APOC3 APOL2 APPL1 ARCN1 ARF5 ARG1 ARHGAP11A ARHGEF17 ARL2 ARL6IP5 ARPC1B ARPP19 ARR3 ARRB1 AS3MT ASPN ATG3 ATL3 ATMIN ATOX1 ATP1A1 ATP1A2 ATP1A3 ATP2A2 ATP2B1 ATP2B2 ATP2B3 ATP2B4 ATP5F1C ATP5F1D ATP5IF1 ATP5ME ATP5MF-PTCD1 ATP5MG ATP5PB ATP5PD ATP5PF BABAM1 BACC1 BACH1 BAD BAG2 BAG3 BANF1 BCAP31 BCKDHA BDH1 BIN1 BIN3 BLOC1S2 BMP3 BOLA2 BPGM BPHL BPNT1 BSDC1 BTF3 BTF3L4 BUB3 C12orf57 C12orf75 C1QBP C1QC C2orf72 C4BPA C4BPB C8A C8B CA1 CA5B CACYBP CALD1 CALU CAMK2A CAMK2D CAMK2G CANX CAP2 CARD11 CARD16 CASP1 CAST CAT CAV1 CAVIN1 CAVIN2 CAVIN3 CBX1 CBX3 CCDC50 CCS CCT4 CCT6B CCT7 CD2BP2 CD99 CDC37 CDC42EP4 CDIPT CDKN2C CDS2 CEBPZ CELF1 CEP112 CES1 CETN1 CETN2 CFL2 CGN CHIT1 CHTOP CIRBP CKM CLASP2 CLIP1 CLNS1A CLTA CLTB CLTCL1 CLYBL CMAS CNN1 CNN2 CNN3 CNOT12 CNOT4 CNPY2 CNPY3 CNPY4 CNRIP1 COA6 COG2 COL1A1 COL3A1 COL4A1 COL4A2 COL5A2 COL6A6 COLGALT1 COMMD2 COMMD5 COPB1 COPE COPS2 COPS4 COPS5 COQ5 COQ6 COQ7 COQ8A COQ9 CORO1B CORO1C COX17 COX4I1 COX5A COX5B COX6C COX7A2 CPA3 CPN1 CPNE1 CPNE6 CPOX CPSF6 CPXM2 CRABP1 CREG1 CRIP2 CRKL CRMP1 CS CSDE1 CSNK2A1 CSTF1 CSTF2 CTBP1 CTBP2 CTNNA1 CTNNB1 CTNND1 CTPS1 CTSS CUX1 CWC25 CYB5A CYB5B CYB5R1 CYB5R2 CYB5R3 CYC1 CYFIP1 CYP2U1 CZIB DARS1 DAZAP1 DBN1 DBT DCAKD DCN DCPS DCTD DCTN3 DCTN6 DDI2 DDOST DDRGK1 DDX1 DDX10 DDX17 DDX19A DDX25 DDX39B DDX3Y DECR1 DEK DES DFFA DHRS11 DHRS4 DHX9 DIABLO DISC1 DLAT DLD DMD DMTN DNAJB11 DNAJB4 DNAJC8 DNM1L DNM3 DNPEP DPY30 DPYSL2 DPYSL3 DSG2 DUSP3 DUT DYNC1I2 DYNC1LI2 DYNC2LI1 DYNLL1 DYNLL2 DYNLRB1 EBNA1BP2 ECH1 ECHDC1 ECHDC3 ECHS1 ECI1 ECI2 ECM2 EEF1A2 EEF1B2 EEF1D EEF1E1 EEF1G EFHD2 EHD3 EIF1AY EIF2B3 EIF2S1 EIF2S2 EIF3A EIF3B EIF3C EIF3E EIF3F EIF3G EIF3H EIF3I EIF3J EIF4A1 EIF4A2 EIF4A3 EIF4B EIF4E EIF4E3 EIF4EBP1 EIF4G1 EIF4H EIF5 ELAVL1 ELOB ELOC EMILIN1 EMILIN2 EML1 EML2 EML4 ENAH ENOPH1 ENSA ENTPD1 EPB41 EPB41L2 EPB41L3 EPHX1 EPN1 EPRS1 EPS15 EPS15L1 ERH ERLEC1 ERLIN2 ERO1A ERP29 ERP44 ESYT1 ESYT2 ETFA ETFB ETHE1 EWSR1 EXOC1 EXOSC4 F13A1 F9 FABP4 FAHD1 FAM114A1 FAM114A2 FAM120A FAM162A FAM177A1 FARP2 FARSA FARSB FBLL1 FBXO2 FCN1 FDX1 FDX2 FDXR FERMT2 FETUB FGB FH FHIT FHL1 FHL2 FILIP1L FIS1 FKBP10 FKBP1A FKBP2 FKBP7 FLG2 FLII FN3KRP FNBP1 FNTA FSCN1 FUBP1 FUBP3 FXR1 FYCO1 G3BP1 G3BP2 GALT GAMT GAR1 GART GATD3 GBP1 GBP2 GEMIN5 GGPS1 GGT5 GID8 GLIPR2 GLRX GLS GLUD1 GLUD2 GMFG GMPPA GMPPB GMPR2 GMPS GNG11 GOLGA2 GOLGB1 GORASP2 GPD1L GPD2 GPX1 GPX2 GRIPAP1 GRPEL1 GSPT1 GSTK1 GSTM5 GUK1 GYG1 H1-2 H1-3 H1-4 H2AC25 H3-3B HADH HADHA HADHB HAGH HARS1 HAS1 HBE1 HBG1 HDDC2 HDGF HDGFL2 HDGFL3 HDHD3 HDLBP HECTD4 HIBADH HINT2 HINT3 HK1 HK2 HKDC1 HMBS HMGB1 HMGB2 HMGCL HMGCS2 HMGN5 HNRNPA0 HNRNPA1 HNRNPA2B1 HNRNPA3 HNRNPAB HNRNPC HNRNPD HNRNPDL HNRNPF HNRNPH1 HNRNPH2 HNRNPH3 HNRNPK HNRNPM HNRNPR HNRNPU HNRNPUL1 HNRNPUL2 HP1BP3 HS1BP3 HSD17B10 HSD17B4 HSD17B8 HSDL2 HSP90B1 HSPA4 HSPA9 HSPB6 HSPB7 HSPB8 HSPE1 HSPH1 HTRA1 HTRA2 HYI HYOU1 HYPK IAH1 IDH3A IDH3B IDH3G ILF2 ILF3 ILK IMMT IMPA1 IMPDH1 IMPDH2 IQGAP3 IRAG1 IRF2BPL ISCA2 ISOC1 ISOC2 ISYNA1 ITGA5 ITGA7 ITGB4 ITIH2 ITIH5 ITPA ITPR1 ITPR3 IVD JPH2 JPT1 JUND KANK1 KANK2 KARS1 KATNAL2 KCNQ5 KHDRBS1 KHSRP KIAA0753 KIF5B KLC1 KLC2 KLC4 KLKB1 KRT34 KRT38 KRT6C KRT78 KRT81 KRT82 KRT85 KRT86 KTN1 KYAT3 LAMA3 LAMA4 LAMB1 LAMTOR1 LAMTOR2 LAMTOR3 LAMTOR5 LASP1 LDB3 LGALS1 LIMA1 LIMS1 LIMS2 LIN7A LMCD1 LMNA LMNB1 LMNB2 LMOD1 LONP1 LPP LRP1 LRP8 LRPAP1 LRPPRC LRRC39 LRRC40 LRRC47 LRRC59 LRRFIP1 LRRFIP2 LRRK1 LSM1 LSM12 LSM2 LSM3 LSM4 LSM7 LSP1 LUC7L2 LXN LYPLA1 LZIC LZTFL1 MACF1 MACROH2A1 MACROH2A2 MAOA MAOB MAP1A MAP1B MAP1LC3B MAP1S MAP2K1 MAP3K20 MAP4 MAP4K4 MAP7D1 MAPK1 MAPK10 MAPK12 MAPK9 MAPRE1 MAPT MARCKSL1 MAT2A MAT2B MATN2 MATR3 MB MBLAC2 MCCC1 MCCC2 MCEE ME1 MECP2 MEIS3 MEMO1 METAP1 METTL3 MFAP5 MGLL MGMT MGP MGST3 MIA3 MICAL1 MIX23 MLF2 MMP16 MMP2 MMP3 MPI MPP1 MRGPRF MRPL46 MRPL49 MRPS10 MRPS22 MSRB3 MT-CO2 MTCL2 MTOR MTPAP MXRA7 MYADM MYG1 MYH10 MYH11 MYH7 MYL1 MYL12A MYL3 MYL6 MYL6B MYL9 MYLK3 MYLK4 MYO19 MYZAP NAA38 NANS NAP1L1 NAP1L4 NAPB NASP NAXD NCBP1 NCK1 NDE1 NDUFA10 NDUFA13 NDUFA3 NDUFA8 NDUFA9 NDUFAF3 NDUFB9 NDUFS1 NDUFS3 NDUFS5 NDUFS6 NDUFS8 NDUFV1 NDUFV2 NDUFV3 NEDD8 NEDD8-MDP1 NEFH NEFL NEFM NENF NES NEXN NFKB1 NFS1 NFU1 NFYB NIBAN1 NIBAN2 NID2 NIF3L1 NIN NIPSNAP2 NIT1 NME1-NME2 NME2 NOP56 NPEPL1 NPY NRBP1 NRIP2 NSF NSFL1C NSUN2 NTAN1 NUBP1 NUBP2 NUCB2 NUCKS1 NUCLEOLIN NUDC NUDT4 NUDT9 NUMA1 NUP188 NUP214 NUP43 NUP54 NUP62 NUP98 OAT OCIAD1 OGDH OGN OLFML1 OLFML3 OPA1 OPTN OSTF1 OXCT1 OXR1 P4HA1 PA2G4 PABPC1 PABPC1L2A PABPC3 PABPC4 PABPN1 PAFAH1B3 PALLD PALM PALM2AKAP2 PARVA PAWR PAXX PBDC1 PBK PBX1 PCBD2 PCBP2 PCBP4 PCCB PCK2 PCMT1 PCNA PCNP PCP4 PCYT1A PCYT1B PCYT2 PDAP1 PDCD4 PDCD5 PDE12 PDE6D PDHA1 PDHB PDHX PDIA3 PDIA4 PDIA5 PDLIM1 PDLIM3 PDLIM4 PDLIM5 PDLIM7 PDPR PDZD11 PEA15 PEX19 PFDN1 PFDN2 PFDN4 PFDN5 PFDN6 PFKM PFKP PGM2 PGM5 PGRMC1 PGRMC2 PHB1 PHB2 PHYHD1 PHYKPL PICALM PIN1 PIP4K2A PIR PITPNA PITPNB PKIG PLAC9 PLCH1 PLD5 PLEC PLEKHO2 PLIN1 PLIN3 PLIN4 PLP2 PLPBP PML PMM2 PMP2 PMPCA PMPCB PNPO PODN POGLUT3 POLDIP2 POLR1C POLR2C POLR2E POLR2L POSTN PPA1 PPA2 PPIE PPIH PPIL3 PPIL4 PPM1F PPM1G PPP1CA PPP1CB PPP1CC PPP1R12A PPP1R12B PPP1R12C PPP1R2 PPP1R3G PPP2R1A PPP2R2A PPP2R2B PPP2R2D PPP2R5D PPP4R1 PPP6C PQBP1 PRAME PRDX3 PRELP PREP PRKAA1 PRKACB PRKAR1A PRKAR2B PRKCSH PRKDC PRKG1 PROC PRPF19 PRPF6 PRPF8 PRPH PRPS1 PRPS1L1 PRPS2 PRR11 PRRC1 PRSS1 PRUNE2 PSIP1 PSMA7 PSMB4 PSMB7 PSMB8 PSMB9 PSMC1 PSMC2 PSMC3 PSMC4 PSMD10 PSMD14 PSMD2 PSMD4 PSMD5 PSMD7 PSMD9 PSME1 PSMF1 PSMG3 PSPC1 PTBP2 PTGES2 PTGES3 PTGIS PTMS PTPA PTPN1 PTPN11 PTRHD1 PURA PURB PXN PYCARD PYGB PYGL PZP RAB1B RAB23 RAB6A RABEP1 RABEP2 RAD21 RAD23A RAD23B RAE1 RAI14 RALY RANBP1 RANBP2 RANBP3 RANGAP1 RAP1A RASA4 RBBP7 RBBP9 RBM12 RBM4 RBM8A RBMX RBP1 RBPMS RCC1 RCN1 RCN2 RCN3 RCSD1 RDH13 REEP5 RELCH REXO2 RGPD4 RGS10 RHOT2 RILPL1 RING1 RMDN1 RO60 RPA1 RPA2 RPA3 RPE RPL10 RPL10A RPL11 RPL12 RPL15 RPL17 RPL22 RPL23 RPL23A RPL24 RPL27 RPL27A RPL28 RPL3 RPL30 RPL31 RPL4 RPL5 RPL7 RPL8 RPL9 RPLP0 RPLP2 RPN1 RPN2 RPP38 RPRD1B RPS10 RPS12 RPS14 RPS15A RPS17 RPS19 RPS2 RPS20 RPS21 RPS23 RPS26 RPS3 RPS3A RPS5 RPS6KA2 RPS7 RPS9 RPSA RPSA2 RRAD RRBP1 RSU1 RTCB RTN1 RTN3 RTN4 RTRAF RUSF1 RUVBL1 RUVBL2 S100A12 S100A13 S100B SAA4 SAFB SAFB2 SAMHD1 SAR1A SBDS SCCPDH SCFD1 SCLY SCOC SCP2 SCRN1 SDF4 SDHA SDHB SEC22B SEC61B SELENOM SELENOP SEPHS1 SEPTIN10 SEPTIN11 SEPTIN14 SEPTIN4 SEPTIN5 SEPTIN6 SEPTIN7 SEPTIN8 SEPTIN9 SERPIND1 SERPINH1 SET SETD7 SF1 SF3A1 SF3B1 SF3B2 SFPQ SGTA SH3GL1 SH3GL2 SH3GLB1 SH3GLB2 SHC1 SHROOM3 SIPA1 SIRT3 SKIC8 SKP1 SLC12A2 SLC25A10 SLC25A11 SLC25A24 SLC25A4 SLC25A5 SLC25A6 SLC2A2 SLC8A1 SLMAP SLTM SMARCC2 SMARCE1 SMC1A SMC1B SMC3 SMOC1 SMTN SNAP29 SNCA SNCAIP SNCB SND1 SNRPA1 SNRPD2 SNRPD3 SNRPF SNTA1 SNTB1 SNTB2 SNX2 SNX5 SNX6 SOD2 SON SORBS1 SORBS2 SORBS3 SP100 SPON1 SPP2 SPRYD4 SPTA1 SPTAN1 SPTB SPTBN2 SPTBN4 SRM SRP14 SRP72 SRP9 SRSF1 SRSF11 SRSF2 SRSF3 SRSF5 SRSF8 SSB SSBP1 SSH3 SSRP1 STAM STIP1 STK26 STMN1 STMN2 STOML2 STRAP STRN3 STUB1 STX7 STXBP3 SUB1 SUCLG1 SUCLG2 SUGT1 SULT1A1 SUMF2 SUMO1 SUMO3 SUN2 SURF4 SVIL SYAP1 SYNCRIP SYNE2 SYNE3 SYNM SYNPO SYNPO2 TAB1 TACC1 TACC2 TAGLN TAGLN3 TANGO2 TARDBP TATDN1 TBC1D2B TBCA TBCB TBCC TBCK TCEA1 TCEAL3 TCEAL5 TES TFAM TFG TGFB1I1 TGFBI THADA THAP4 THEM6 THOC6 THOP1 THTPA THUMPD1 THYN1 TIA1 TIAL1 TIMCC TIMM10 TIMM10B TIMM13 TIMM8A TIMM9 TIMP1 TJP1 TJP2 TLN2 TMED10 TMED2 TMEM109 TMEM132A TMEM43 TMLHE TMOD1 TMOD2 TMOD3 TMSB10 TMSB4X TMT1A TMX1 TNIK TNPO1 TNS1 TNS2 TOMM40 TOMM6 TOMM70 TOR1AIP1 TPD52 TPD52L1 TPD52L2 TPPP TPPP3 TPR TPSAB1 TRAPPC3 TRAPPC6A TRIM21 TRIM28 TRIM33 TRIOBP TRIP6 TRNT1 TSC22D1 TSC22D2 TSC22D4 TSNAXIP1 TSPAN14 TSR2 TST TSTD1 TTLL5 TUBA1A TUBA1C TUBA4A TUBA4B TUBA8 TUBAL3 TUBB TUBB4A TUBB4B TUBG2 TUFM TWF1 TXNDC12 TXNRD1 TXNRD2 TYMP U2AF1 U2AF2 UAP1 UBA2 UBAC1 UBAP2L UBB UBE2D2 UBE2D3 UBE2D4 UBE2L3 UBE2M UBE2O UBL7 UBQLN1 UBQLN2 UBQLN4 UBXN4 UCHL1 UCHL3 UGDH UMPS UPF1 UQCRB UQCRC1 UQCRC2 UQCRFS1 UQCRH UQCRQ URB2 URGCP USP13 USP14 USP17L24 USP5 UTS2 VAMP2 VAPA VAPB VBP1 VCAN VDAC2 VIM VMA22 VPS29 WARS1 WASF2 WDR44 WDR77 WDR82 XPNPEP3 XPO1 XRCC5 XRCC6 YAP1 YES1 YWHAB ZBTB10 ZC3H13 ZC3H6 ZNF169 ZNF185 ZNF324B ZNF34 ZP3 ZPR1 ZYX
Column: PMIC-16-80-s002.xlsx-D1418-gn
Caption: Supporting Information  Click here for additional data file

Genes (7): ATP5PF F2 F3 F5 F7 F8 F9
Column: PMIC-16-80-s002.xlsx-E18-Fraction
Caption: Supporting Information  Click here for additional data file

Genes (17): B4GALT5 CALM2 CD248 EFEMP2 FBLN7 FCGR3A HSD3B1 ISLR IVL LTBP2 LYVE1 MMP8 NCAM1 PEDS1 SERPINB5 SPINK1 UBC
Column: PMIC-16-80-s002.xlsx-E18-gn
Caption: Supporting Information  Click here for additional data file

Genes (9): ATP5PF F10 F11 F2 F3 F5 F7 F8 F9
Column: PMIC-16-80-s002.xlsx-G253-Fraction
Caption: Supporting Information  Click here for additional data file

Genes (253): A1BG ABHD14B ACO1 ACP1 ACTR2 ACTR3 ACY1 ADH5 AHCY AHSG AKR1A1 AKR1B1 AKR7A2 ALAD ALB ALDH1A1 ALDH2 ALDH9A1 ALDOA ALDOC AMBP ANPEP ANXA1 ANXA11 ANXA2 ANXA3 ANXA4 ANXA5 ANXA7 APCS APOA1 APOA2 APOA4 APOD APOE APRT ARHGDIA ARHGDIB ARPC2 ARPC3 ARPC4 ASAH1 ASS1 ATP1B1 ATP6V1E1 AZU1 B2M BCAM BDH2 BGN BKGD BLVRB C9 CA2 CAP1 CAPG CAPN1 CAPZA1 CAPZA2 CBR1 CD14 CD59 CD9 CDC42 CFD CFH CFI CHMP1B CHMP2A CHMP2B CHMP4B CHMP5 CHMP6 CKB CLIC1 CLIC4 CLU CMBL CNDP2 COL15A1 COL18A1 COL6A1 COL6A3 COTL1 CP CRYAB CRYL1 CRYM CRYZ CSTB CTSC CTSD CTSG CUTA DCD DDAH1 DDAH2 DDT DEFA1 ESD FABP3 FAH FBP1 FBP2 FGA FIGNL1 FLNA FLNB FLOT1 FLOT2 FN1 FTH1 FTL FUCA1 GAA GALM GANAB GAPDH GDI2 GLO1 GNAI1 GNAI2 GNB1 GNG12 GNPDA1 GOT1 GPD1 GPI GPX4 GRHPR GSN GSTP1 H2BC18 HBB HEBP1 HEBP2 HP HPGD HPX HRG HSPA2 HSPA5 HSPA8 HSPB1 HSPG2 IDH1 ITIH4 JUP KNG1 LAMA5 LAMC1 LAMP1 LCP1 LDHA LDHB LGALS3 LGALS3BP LYZ MDH1 MIF MPO MPST MSN NID1 NPEPPS NQO2 NT5C NUDT5 NUTF2 OLFM4 PAFAH1B2 PARK7 PBLD PCBD1 PCYOX1 PDCD6 PDCD6IP PEBP1 PEPD PFN1 PFN2 PGD PGLS PHPT1 PKLR PLD3 PPIA PPIB PRDX5 PRDX6 PRTN3 PSAP PSMA1 PSMA2 PSMA5 PSMB1 PSMB2 PSMB6 PTER QDPR RAB10 RAB14 RAB15 RAB35 RAB5B RAB5C RAB8A RAB8B RAC1 RAP1B RBP4 RDX RHOA RHOC RHOG RNH1 RRAS2 S100A8 S100A9 SCPEP1 SDCBP SELENBP1 SERPINA1 SERPINA3 SERPINA7 SERPINB1 SERPINB6 SERPINF1 SERPING1 SFN SH3BGRL3 SIAE SOD1 SORD SRI STOM TAGLN2 TF THBS1 TPI1 TPP1 TSG101 TTN TUBB6 TXN VASN VAT1 VPS36 VPS4B VWF YWHAE YWHAG YWHAZ
Column: PMIC-16-80-s002.xlsx-G253-gn
Caption: Supporting Information  Click here for additional data file

Genes (254): A2M ACTA1 ACTB ACTBL2 ACTG2 AFM AGT AKR1C1 AKR1C3 AKR1E2 ALDOB ANG ANGPTL6 ANXA10 APEH APOH APP ARF3 ARF4 ASAP2 ASPA AZGP1 BHMT C1R C1S C3 C4A C6 C7 C8G CAPNS1 CAPS CBR3 CD163 CD44 CD5L CDH1 CDH13 CFB CFL1 CHMP4A CLEC3B CMPK1 COL12A1 COL14A1 COL1A2 COL6A2 CORO1A CPQ CRTAC1 CSPG4 CTSB CTSZ CTTN DAG1 DBI DLST DNPH1 DPT EIF5A EIF6 ENDOD1 ENO1 ENO2 ENO3 EZR F2 FABP5 FBLN1 FBLN2 FBLN5 FBN1 FLNC FRMPD1 GALE GATM GC GCSH GDI1 GFAP GGACT GGCT GLOD4 GNA12 GNA13 GNA14 GNAL GNAO1 GNAS GNAT1 GNAT2 GNB2 GNPDA2 GNS GOT2 GPNMB GPX3 GSTM1 GSTM3 H2AC11 H3-3A H4C1 HAAO HBA1 HBD HBG2 HDDC3 HEXB HIBCH HLA-A HMGN2 HPR HPRT1 HSP90AA1 HSP90AB1 HSPA1A HSPA1L HSPA6 IDH2 IGFBP7 IGLL1 IGLL5 ITIH1 ITIH3 JCHAIN KCTD12 KRAS KRT1 KRT10 KRT12 KRT13 KRT14 KRT15 KRT16 KRT17 KRT18 KRT19 KRT2 KRT20 KRT222 KRT25 KRT3 KRT31 KRT35 KRT36 KRT37 KRT4 KRT5 KRT6A KRT6B KRT7 KRT71 KRT72 KRT73 KRT74 KRT75 KRT76 KRT77 KRT79 KRT8 KRT84 KRT9 LAMB2 LDHAL6B LHPP LRG1 LTBP4 LTF LUM MCAM MFAP4 MMP9 MOCS2 MTPN MYDGF MYLK NDRG2 NME1 NUCB1 OLA1 ORM1 ORM2 PCCA PCDH1 PCOLCE PDIA6 PDXP PGAM1 PGK1 PGK2 PGLYRP2 PGP PKM PLG PLS3 PLXDC2 PNP POTEE POTEF POTEI PPT1 PRDX1 PRDX2 PRDX4 PRSS3 PSMA6 PTGR1 PVALB QPRT RAB11A RAB12 RAB1A RAB31 RAB7A RAC2 RETN RGN S100A11 SERPINA6 SERPINB8 SERPINC1 SERPINF2 SERPINI2 SGSH SH3BGRL2 SHBG SMG1 SNX18 SOD3 SPARCL1 TALDO1 TINAGL1 TNC TNXB TP53I3 TPM1 TPM2 TPM3 TPM4 TPT1 TRAP1 TTR TUBB2B TUBB3 TXNDC17 TXNDC5 TXNL1 UBA52 UBE2N UBE2V2 UFD1 VPS4A VTN VWA1
Column: PMIC-16-80-s002.xlsx-H266-gn
Caption: Supporting Information  Click here for additional data file

Paper: PMC4737284
